Paper: PMC6687875
Source: Rummagene, which extracts columns of genes from supplementary tables. Genes are given as human symbols even where the study used another organism, and not in the table's order.

Column: Data_Sheet_1.docx-2-NO
Caption: was used as the internal standard. The detail information of antibodies were summarized in **Supplementary Table S1**  Click here for additional data file
Genes (9): SUPT20H, C2, C7, C3, C5, C9, C6, C12orf57, C4A
